Paper: PMC11993713 (part 1 of 3)
Gene lists read by software from the paper's tables and supplementary files (Rummagene). Names were converted to human gene symbols, whatever the organism studied; row order is not kept.

Column: 41598_2025_96655_MOESM1_ESM.xlsx-S7-Unnamed_5
Genes (1152): PPIL3, ZNRF3, ACHE, CTDSP1, DPT, ADCY2, PLA2G15, ADAMTS13, GRAMD1B, RREB1, CSTPP1, PDE1C, RMI2, TNIK, MYOF, SLC2A4, EIF2AK4, ARPC2, BCL2L1, TMIGD3, ANTXR1, AP3D1, BTN3A1, PRR12, KHNYN, SERPINA1, CSF2RB, HLA-DRB5, ARID5B, BEST1, SPTBN2, IP6K3, RHOD, WDR25, PSMD9, CLCN6, GLI1, DOT1L, GLDC, SHLD1, HP1BP3, RLF, OTUD7B, TMEM182, ZDHHC11B, PNPLA1, LZTFL1, ETV5, CAMK4, DOK7, SCAF1, TBPL2, ZZEF1, FAM171A2, STOML1, NCOR2, NLRP3, TGM3, DCPS, DGKZ, CCT3, THPO, IL19, SLC7A5, COL1A1, TMEM120B, GNAO1, NRXN2, TOMM7, ABTB2, XYLT1, CASKIN1, DNMT1, DNMT3A, TRAF7, RAD9A, R3HDM4, WDR64, ST3GAL4, CD59, WRNIP1, LRP8, STX1B, ZFYVE1, CCND3, SLC1A5, HMG20A, PSME2, DPYSL5, VCAN, C4BPA, GPNMB, CTSZ, TNRC6A, KCNJ2, B9D1, RCE1, ITGAM, MARK4, TIMP2, ABCG8, IMPA1, KCNJ9, PSORS1C1, ADAMTS6, EFR3B, CAPN3, NCOA6, ARHGAP1, XRCC6, KCNN3, BUD13, FANCA, LIMD1, NKIRAS1, HERC1, LIN9, GPR20, STAP1, SH3PXD2A, ATG16L2, TBX21, ANAPC16, TNFRSF1A, AMBRA1, SLC8A3, GCKR, SLC22A2, SBNO2, FGFR2, IL11RA, TGFBR1, TRIM46, MKRN2, CES1, TFRC, PSMB5, BSN, SLC22A1, NOD2, PTPN4, MSH2, ATP2A2, ATXN7L2, GMPR, CTSS, CAMKK2, COMMD7, ADD1, RAB11FIP3, KIAA2012, SLC47A1, UNK, PBX3, CACNA1H, PCSK7, PPFIBP2, TNKS, IP6K2, FES, HEXB, ADAMTS10, DPF2, R3HDM2, ZNHIT3, ITGA7, COQ8A, CALCB, PGAM5, SMAD3, STRADA, ATP1B2, P2RX4, SNRPA1, HIP1R, CAPZB, TREML2, NCKAP5L, GABBR1, RUNX2, H2BC6, CCDC33, TCF20, SMARCA4, TCEA2, SGMS1, CFAP251, TOMM40, TMEM8B, FDPS, HTRA1, PNLDC1, TTC28, SAE1, WWP2, HLA-DOB, FAM184B, CD68, RNF215, ZNF45, HS6ST3, ABO, VRK3, SPEF2, KDM6B, NEK11, SPX, IP6K1, CCT6A, SLFN12L, RSPH6A, S1PR4, DCAF4, P2RX7, GNPDA1, ITPKB, LY86, ART3, H2BC5, PRKD3, C2, APOLD1, UBE2O, NR1D1, GRK4, MGA, LPAR5, TCF7L2, HDLBP, LMOD1, TRPC6, CERK, MINK1, CINP, CETP, PRRX1, ATG4C, ALDH1A2, PPARD, ZC3H7B, NUMA1, NR1I2, NEGR1, UNC13D, DAG1, ENSA, IGF2BP3, RPS9, PPP1R13L, ITSN1, UBR1, STK11, APOBEC3A, ITGA9, FEZ2, HLA-DMA, CACNB3, TLCD3B, ACTN4, PTPRF, ITGB5, DPF3, HBS1L, SWAP70, FOXO1, VPS26A, PADI2, SFR1, TAP2, SMG6, PSMB9, BBS2, ICAM5, LYPD5, UBE2Q2, SUSD4, DNAJC6, RNLS, BCL2, NASP, NR3C1, HIPK2, SLC12A5, AK4, TALDO1, ZCCHC10, BLMH, LTBP4, MBP, MORF4L1, RBCK1, ACADS, GSDMA, ANKRD11, ST3GAL5, MYT1L, AK8, LPP, NCAM1, LMTK1, MICB, RBPMS, FAM240A, CELF1, MAS1, DRAM1, CHKA, CLIC1, SCN4A, SNU13, PCNX3, MLH1, CPQ, MT1M, TTLL4, SPIRE2, APTX, STN1, HPD, ABCC10, SIRPA, CDK10, SLC67A1, NT5C3A, NPHS2, IFT54, ZNF367, KCNH4, SELP, DAPK1, PAN3, ELK3, D2HGDH, ITGAL, RASGRP3, SLC18A1, SCGN, SRGAP2, CWC27, FCGR2A, DHODH, EXOC3L4, TRIM8, NFIX, MAST2, ADO, DNM2, PMFBP1, NID1, FKBP5, TRIB2, CCR3, COL27A1, COL21A1, DNAJC5, ICOSLG, MPZL3, EBPL, NF1, CCND2, ARL8A, TPK1, BAX, CHID1, RYR2, SETBP1, CORIN, PLA2G3, SPC24, UTP23, FECH, CD36, MCL1, SRRM3, CAPN1, KEAP1, CACNA1E, CPLX4, PDE4B, FNBP4, CERT1, ITIH3, AMN, TSPEAR, PIGZ, ARFGAP2, SPPL3, SH3GL3, NFATC4, CCDC88A, PRKCE, NOS2, GRAP, HOOK2, LSP1, EPHX2, MYLK4, ZNF490, PC, NBEAL1, ABCB11, DKK3, KCNN4, FFAR4, ANKRD22, RGS12, IL12RB1, ZNF589, PF4, ZAN, IL2RB, GALC, CACNA1D, FRS2, CCDC146, PDCD10, MXI1, CALCOCO1, PPM1G, GDF5, TBXAS1, EXOC4, TC2N, HLA-DQA1, LPA, PLCB3, LPAR1, RXRG, MAP4K4, DDHD1, DOCK8, FADS2, HLA-DQB1, TNFSF10, SULT2B1, FGD5, CAMK2D, VRK2, DYNC1I1, AFF3, IKZF1, CKM, ABCA5, GMPR2, C12orf43, FCER1G, ELAPOR1, LTA, UROC1, BMP8A, MYO1F, CTU2, GNAS, RAPSN, LPL, RANGAP1, TNF, CARMIL2, DRD2, PEPD, SLC1A7, PTGFRN, RIGI, NRF1, SPI1, HLA-DQA2, LPAR3, MRPL52, ADAMTS4, SLC6A6, XPO6, MADD, IL2RA, SERPINA12, STX17, APH1B, NEURL1, PER2, CSNK1G2, ZSWIM5, BTN1A1, UTP4, TAB2, DAB2IP, ULK4, MYT1, MAP2K3, RNF130, LILRB5, NEK6, NAB1, TSEN34, CANX, ZNF365, CLCN7, HAGH, MYH15, NFASC, KCNS1, ADAMTSL3, FCER2, STK36, MUC1, PCNT, GID4, PAFAH1B2, TPSG1, RNF166, GALM, LMNA, ATP5F1E, VKORC1, AMD1, GCK, IL18R1, DSCAML1, IGF2R, ELOVL7, BARD1, PROK2, NCR3, DPP4, KIF26A, TDRD10, ASIP, QPCT, BACE2, NT5C2, FCGRT, ENHO, SBF2, FKRP, HYKK, CD177, ZKSCAN1, DDB2, GARIN5B, RAB5A, SLC25A45, HAVCR1, CNPY3, CARM1, LILRA2, IFT172, ACKR2, RAD52, DCTN3, ARL5B, CHRNA2, ENPP2, HSPA4, GBA1, PRSS23, CFB, BAZ2B, RUNX1, PKD1L3, LST1, RAB3IL1, POMT2, LMAN1L, KDR, ADAM33, EGLN3, ARHGAP22, GABPB2, FURIN, ST6GAL1, TSNAXIP1, PWWP2B, CDKN1A, TNRC6B, TNNT1, L3MBTL3, GRM5, GALNS, SEC16A, FPR1, ITIH4, PLAU, TAOK3, CAD, C3, GNAI2, BRD3, PROCR, PLOD1, STK4, C16orf96, GLB1L, RFLNA, PDXK, DIP2B, TP53, TAB1, LTF, PI4KB, MLN, ITGA4, PHF20L1, PLD2, TCTN2, TF, HLA-DOA, CDK5RAP3, FZD5, GTF3C2, SLC27A3, COL11A2, PAK2, OGFR, CRIM1, RAC1, SCARB1, NSF, FCGR3A, FNDC3B, CSF3R, ZCCHC8, PYGB, ALPK2, ABCA1, ATXN2, MLXIP, ACAT2, ABCB9, RP1L1, MYO15A, FLI1, CSGALNACT1, TFR2, TNXB, LY96, ABCG4, RETREG3, BCL6, GSS, SDR42E1, BICDL1, ABCB4, BCAT1, F5, EIF2AK3, DENND2B, FAM193B, ALOX15, CBL, EPB41, LCORL, PNMT, PDGFRB, NDUFA7, PLXNB2, CUX2, UBAP1, ZDHHC19, SEMA3B, TNNT3, MBNL1, HAVCR2, HNF1A, EIF2AK1, C1orf167, IKZF3, PHF23, NPR1, SYT14, TRIM5, FAM20A, OPRL1, SQOR, RBMS1, SERPINB1, GZMM, ZBTB7B, NYNRIN, GATA4, MYOM3, PLCG2, TNFSF14, KCNJ15, UBQLN4, PIN1, DUOX1, RAB3A, GCDH, AK2, SNRPD2, FTCD, KCNK17, PEAR1, ARMC9, NKAIN1, PTPRC, NCK1, ACVR1B, SULT1A1, PISD, POM121L2, TMEM71, GSTM2, CDKN1B, PSMC3, STIP1, SLC17A1, ADCY9, GPR19, ATP2A3, EEFSEC, ALPK3, CNTNAP1, HSD17B11, PBRM1, FCAR, PXN, NOVA2, HS3ST1, MRPS21, SLC22A4, MCAM, SIK3, CEBPE, ASTN2, SMOX, ZNF831, TMEM272, ST3GAL1, PKN3, CCDC88B, IL18RAP, PNP, CDK19, NCOA1, VEGFA, GYPC, CAST, LAG3, SLC9A4, KLK1, ANGPTL4, BCL7C, NPDC1, TOP1MT, ATP1B1, DOCK6, ITPR3, ASGR2, NECTIN2, ERN2, UBAP2, WRAP53, SAP130, TGM1, RIPOR3, PSD4, THRB, BCL7A, CROCC, ERAP2, SETD2, CATSPER1, PSMA4, EPHA1, PDZD8, UNC119B, SLC9A2, CHST12, STIM1, PLEKHA7, AKT1, ADAMTS17, SPON1, CAMKK1, SREBF1, FCRL6, GYS2, RNF183, IL6R, CDC42BPA, RIN1, SF3B2, ASB2, RPS6KA1, FGF11, GPM6A, TNIP1, CRISPLD2, WDSUB1, NUP93, EPHB2, STAT6, DCST2, ERN1, DRC2, HPCAL4, TUBA1C, WNT11, CDH23, SYNGAP1, CEP85, SLC44A2, B4GALT2, SFTPB, RBM6, KCNK3, EYA2, ARMH1, PPP1R15A, DNAJC25-GNG10, MICOS10, TMEM233, OPTN, CROCC2, TRAPPC5, MFN2, BTBD9, DPP7, RBM20, TAGLN, SCAMP2, ANKRD55, ACVR1C, HSPG2, NFAM1, WIPI1, PAM, NFE2, SLC44A4, MAML1, TRIM54, PPP2R5C, ESR1, FGF2, VAMP8, TMEM131, HGFAC, ANPEP, RBM14-RBM4, SCN11A, IFITM2, LRRK2, PARD3B, IL17RA, NMT1, ANXA9, PRKCA, C6orf15, TLR3, SMAP2, CELSR2, ZNF823, NFKBIA, RHOF, DNAH1, TUBB1, GLTPD2, GRB14, STAT5B, ERCC2, ITGB7, HIP1, PLEKHH2, PDE2A, ZNF253, PTPN14, TMC6, AREL1, GRIK4, BMP8B, WRN, CAVIN1, CHRNA5, SULT1B1, GRB2, NISCH, RSRP1, CUL9, MED12L, MTHFR, SHBG, ALCAM, JADE2, PML, PPARG, AKNA, GLB1, F2, MACF1, DOCK10, PACSIN2, NCOA2, UPK2, ANXA3, SNX21, NT5DC1, AMH, ZSWIM3, IPO4, MYBPC3, TRABD, KCNQ1, SMYD1, MST1R, RPRD1A, CORO1C, PEMT, FAS, SYTL1, GATA2, NINJ2, ASH1L, HECW1, AMFR, TSEN54, MLC1, ADAM15, ZP3, FAM222B, SLC6A2, BCL9, KCNG2, ICE2, MED16, SFXN2, MYPOP, NUMBL, PRKG2, COL4A1, CMTM5, COG4, MGAT4A, ZNF385D, HOXC4, BNIPL, RB1, HK1, LRP1, IL36R, OASL, SPG7, EHBP1L1, KLB, STARD9, COPS7A, FTO, MAD1L1, SAMD3, HDAC7, ABCC4, SUSD5, DAPK2, SSR1, GIPR, INTS3, PCSK6, GPN1, GALNT17, JUND, WHRN, IL17RC, INPP5D, ZFYVE9, CNTD1, SLAMF8, NECAB1, BABAM2, SPTBN1, FSTL4, SORBS1, ADD3, CCDC69, PLCD3, ERAP1, FLT4, CREBBP, DDX5, KIR3DL2, ATP6V1B2, GLP1R, IL5, GSG1L, RPL24, SLC12A3, NELFE, DHH, CAMKV, CTLA4, ARRB1, LEPR, NDUFS2, ASXL1, RTKN2, IQGAP2, TSGA10IP, ZNF112, TYMS, IL1R1, EXOC6B, SLC43A1, PLEKHH3, FBXW10, DNAJC7, CREB3L1, MYEOV, RAI1, DDX23, CR1L, CUL4A, CCSER1, FHL2, PIK3R1, MISO1, ZFP57, BHLHE40, DPYD, BRD7, TYK2, BRI3, RGL1, ZNF283, TRAP1, IRGC, MUTYH, LEF1, FKTN, KNTC1, DTHD1, DUSP14, EHMT2, RPH3A, TOP2A, RABGAP1L, MAP2K5, MOV10L1, VWA1, CNN2, INSR, LILRB4, PADI3, PIEZO1, SLC39A8, ZNF689, NFKBIL1, PRMT7, RAD50, PTGR1, BET1L, ERBB2, CANT1, ST6GALNAC5, HLA-B, TRDMT1, MGST1, SIPA1, CAPZA2, ACLY, SH3BP1, CEP164, WHR1, CARMIL1, RCBTB1, RAB37, CSF1R, LRIG2, RPN1, PLA2G2C, HOXA9, PHGDH, CYB5R3, RARG, DPPA5, AHR, TM7SF3, KLF13, NRBP1, PLAUR, GNAI3, EPHA10, ITGAX, RORC, MAPK14, MAP2K2, H2BC4, THRA, CNKSR1, PERP, AKT3, EED, ANAPC5, KLHL3, SEH1L, FCRL4, GALNT2, IL4R, ARHGAP45, RNF123, ABCG2, RIPK1, TCN2, TNFSF4, NRXN1, PSMD5, KIF17, ACAP1, C11orf21, THAP4, MAML3, MARCHF7, KYNU, DRG2, RFC1, THADA, ECE1, FGFRL1, FDFT1, NAA25, COQ5, FBLN5, LTBR, SLC7A6OS, ERBB3, PTPRJ, F11, KALRN, ERCC1, STAT3, XKR6, DSE, CCDC81, GGT1, PPP3CA, NUMB, SEC22C, PRORP, PCSK5, TOM1, TXNL4B, ACAN, SULF2, ZNF184, CDCP1, H2AC6, LMO2, SPTBN4, RET, RNF214, EPG5, BICC1, NFKBIZ, IFNAR1, PXK, ACTN3

Column: 41598_2025_96655_MOESM1_ESM.xlsx-S8-Table_S8_The_instrumental_variables_associated_with_multiple_gene_expression
Genes (1179): STAT6, PSEN2, FPR2, FCGR1A, PTPRJ, ADAM10, LTBP3, RIPK2, TPSAB1, CTSD, TNF, SPTBN1, OAS1, PF4V1, GSTK1, DGCR6, PIK3IP1, ERO1A, ALDH3B1, AKR7A2, ADGRE2, SCD5, RAD50, BTN3A1, FCGR3B, FANCD2, TNFRSF10C, GPR141, INPPL1, ABCA2, PKD2, DDRGK1, FCER2, ABCC1, DSTYK, ITGAM, UBE2I, P2RX7, CXCL16, NBL1, PTPRS, RGS16, NF1, LAP3, GPR20, ARSA, ENOSF1, PRR29, LRRN1, CERKL, PTH2R, OCLN, HLA-DRA, FKBP11, SIGLEC7, ITGAX, CD36, NMT1, FAAH, MAP3K12, FMO5, REV3L, MMP25, TMEM9B, NCOA1, SULT1A1, CYTL1, TOB1, SLC36A1, GPR65, RNLS, SLC19A1, C4B, RECQL, SLC12A9, TREML4, IL12RB1, FCGR3A, THBS3, OXSR1, GSTM4, CD52, NDUFAF1, MPI, SIRPA, CHI3L2, RAF1, SERPINB6, ADCY10, SIRT1, DEAF1, TLR3, FCGBP, VIPR1, MICB, COQ8B, CD244, CYP4F12, CD5, PRDX5, MPZ, LGR6, GALNS, C1QB, CAPNS1, ADGRG1, KIR2DS4, SULT1A2, KDM1B, ACP2, RNASEH2A, NUCB1, RABEP1, LIPA, SDF4, TRPM4, CDC25B, TNFAIP1, COL6A2, NR1I3, EFEMP2, KIR3DL1, MUTYH, ADGRE3, APH1B, IFIT2, GALK1, SLC9A1, EFNA1, ERAP2, ANGPTL6, GFER, HLA-DRB1, TBP, CD9, CCRL2, GPX3, ALDH3A2, GZMM, RBL2, ALDH2, PLA2G6, ITM2B, GSTO2, ITPR3, SLC17A9, PGLYRP2, KLHL21, C1RL, FBN1, CXCR1, NDUFV3, ZBTB22, VASP, SIGLEC11, GUCY2C, PROC, CCR8, MAST3, ATP2A3, PTGIR, PTK2B, P2RY14, CACNA1H, ESM1, ABCC3, GRIN3B, QSOX1, SPX, VIM, NR1H3, CYP2D6, POMC, TWSG1, CDK12, CPAMD8, SERPING1, NDUFA6, UNC13D, MICA, CRYZ, MAP3K2, ERN1, REEP5, HSPA1L, FKBP9, CAST, PTPN7, KLC3, PVR, VWF, SLC46A1, PAM, TRIT1, CFLAR, ATF1, MED19, GRM2, ATIC, HCAR1, HCAR3, MAPK3, CLOCK, GABBR1, RAB5A, CFL1, DHRS1, RALBP1, DPP7, MIF, RTN4, PTGDR, KLHL12, CTSK, ABCC6, COL23A1, ZDHHC7, NT5C, CAMKK2, CCL4L1, TYMS, PIEZO1, HLA-DPB1, TRPV5, MMP9, SIGLEC12, SBK1, MAN2B1, CES4A, SPINK2, FKBP1A, STK36, BLM, BLVRA, AQP10, LILRA1, MAPK13, CLCF1, MDH2, H3-3A, PGP, CASP5, LAMC1, DDOST, SPINT2, COL9A2, CDC42, POLB, LILRB2, BARD1, SPTLC2, TDP2, PIK3C2A, KAT8, CCR2, ITGAL, GNLY, ERAP1, CISD1, KLRD1, SPSB2, P4HTM, MOK, XCL1, TCF19, FURIN, CSNK1E, SLC22A17, RNASE6, PPOX, CD1A, PTGDS, F5, CRELD2, HSPA1B, LILRB1, RNF112, TNK2, FLT4, SERPINB8, STK11, QPCT, QPRT, ATP2A1, PDE1B, SLC31A1, CAPG, FOLR3, L3MBTL3, QDPR, SLC9A3, NELFCD, HLA-DQA1, DPEP2, VCP, SERPINB10, TNFRSF9, GGCX, SAMD3, CARD9, CDKN1A, LYG1, TNFRSF10D, FCGR2A, ALDH9A1, HLA-DPA1, MAPK7, CST7, PSMD2, CCR6, VHL, HLA-A, RPS6KA4, EMC10, RIPK1, RPS6KA1, IFI27, CALM3, CYP21A2, SERPINH1, TXK, CCL4L2, SERPINB1, CD300E, HLA-G, SOAT1, FCRL5, CASP4, YEATS4, ENC1, H1-0, SLC2A5, FASN, SPN, S100A8, ATXN2, CXCR2, C1QC, CYB5D2, APC, TPM3, CYP4F3, TSPYL1, KIR2DL1, KCNH2, TCN2, ACVR2B, CHPT1, KCNK7, SF3B2, TNNI2, RNPEP, NAGA, TP53, HSP90AB1, IFNAR2, PSMD1, TNFAIP2, TNFSF12, H1-4, HLA-DQA2, VEGFB, CXCL1, NKTR, ITLN1, RPS6KB1, COL9A3, LYZ, CHD4, CELSR3, PARP2, CDC7, PLOD1, ICAM2, ADORA1, SIRPG, IL18BP, CXCL5, COL26A1, SOAT2, REV1, LACTB, KLHL5, CTSG, HLA-B, RB1, PRKAG3, APOBEC3G, NPPA, BRD2, LGALS1, IL33R, CPT2, SLAMF6, C8G, H4C5, PRKD3, DDR1, PDE9A, LTA, CD164L2, S1PR5, FZD2, C2, SFN, ORM2, MLST8, BTN3A3, SIDT2, PLD2, CCL3L3, PACSIN2, PTGES, LSS, CD40, APEX1, KLRK1, APOBEC3A, CBS, C4BPB, ATP1A4, TYMP, MT1F, ITGB2, NAAA, GPR17, PTP4A3, HLA-DOB, KLRC1, PPT1, GPNMB, SELPLG, CD1D, MPZL3, TKT, HPSE, LILRA2, TUBA1C, CHIT1, GPR162, SERPINB9, LY9, SUMF1, KLHL24, CYP4F22, WFIKKN1, GSN, POR, GPBAR1, C5, CD300LD, PRPF31, CD84, PKD2L1, SCGB3A1, ARNT, CCHCR1, FAS, CD151, HLA-DRB5, H6PD, SIGLEC10, KDM5A, MMEL1, CTSS, SIRT3, PRB3, ADAMTSL4, SRGN, H4C8, CCL3L1, CASP8, MXI1, CRAT, AKR1C1, VSIR, MEX3C, PRPF4, NCSTN, LILRA3, NR2F6, BRPF3, IGFBP2, COL5A3, PPCDC, S100B, XRCC3, DRAM1, CYB5R3, HK2, NEDD8, SLC15A3, DKK3, SEMG1, SACM1L, NQO2, BLVRB, JAK3, LPL, GSTM1, RRP7A, EPHB2, ABO, CLCN1, CLCN7, EGLN2, FNTB, COL5A2, CD1C, KLKB1, ADORA3, ITGA1, C4A, RGS12, P2RY13, LOXL3, CCR1, H3C6, MAT2A, NUCB2, PROK2, NDUFA13, HSD17B14, TREM1, BIRC7, ORAI1, NEU1, KCNJ10, RPS6KA2, SLCO4C1, PRSS22, NOD2, FCGR2C, HLA-C, RNASE3, BRD7, SLC11A1, TRAF3IP2, SIGIRR, RCSD1, S100A9, ATP1B2, LCAT, GBA1, P2RY11, ANG, STAT2, ATP2C1, CXCL9, SIGLEC5, ERCC2, APOBEC3F, CES1, HMBS, CDH1, ICAM3, RPS2, MEN1, VSTM1, SEMA3C, PPIL3, LILRB5, LPAR5, FPR3, ERCC1, FCGR2B, CORIN, BAZ2B, MCHR1, ABCA7, GBA2, DMPK, GM2A, RIT1, CSF2RB, RELT, TAGLN, IDO1, PTGFRN, CXCR6, KLRC2, RNASE2, THBD, SLC22A5, TNFRSF18, CA2, GSTM3, NUCLEOLIN, DDX43, ATRAID, TAPBPL, GNB3, FDFT1, ALB, IK, KLHL27, NFE2, ULK2, UTS2, IDO2, KLHL8, SPP1, BACE1, VKORC1, CNGA1, GRK4, GSTM5, PSMB9, MED12L, CASP2, CD320, SV2A, H4C16, ADD1, GNPTG, NOTCH1, MVD, PCSK7, TNFRSF1B, EPHB4, PLAU, KISS1R, IFI30, RAPGEF3, CUBN, SLC6A16, CD6, IL18RAP, PODN, ITGA4, MT1E, NCR3, TNFRSF25, EIF5A, PDE6H, IL4I1, PANX2, IFITM1, RGS17, ST3GAL4, SPG7, PARP3, PPIG, SLC7A8, ADK, EMP1, CBLN3, BAK1, STK32B, PPIE, SMARCB1, ERBB2, SLC5A10, BSG, JUNB, CAMK2G, RIOK1, PSEN1, CTSF, ULK3, AEBP1, LY75, PRKAB2, MCOLN2, KDM5B, PDE2A, CHRNA2, SCGB1C1, F11R, CTSZ, NR1D1, TUBA1B, KLHL33, MARK2, SLC26A8, SLC47A1, SLC16A5, KAT2B, CDC25A, SLC6A12, NT5C2, IL32, ILK, PGLYRP1, IL1R1, MARK3, BACE2, APOA2, HEBP1, PNP, CYP4V2, TUBB, GPR27, MYO9B, CDKN2D, SPOCK2, U2AF1, ALDH5A1, HLA-DQB1, NTSR1, CD27, LNPEP, TNFRSF1A, PSMD9, ABCC5, DIABLO, KDSR, NDUFA12, FKBP15, LILRA6, IL23R, SLC22A4, SRPK1, PSMD5, VCL, PRSS53, ME3, IFNGR2, CYBA, AKR1C3, CLK4, METRN, HSP90AA1, PKN3, EED, KLHL7, CDC42BPB, CD4, S100A12, CLCN2, CHRNB1, RGL4, CACNG6, CHURC1, MINK1, CDK7, GPX4, VAMP1, COL6A1, NME1, CTSW, DNMT1, LTBP4, TMX2, MPST, BAX, CASP10, PSMD13, NDUFA7, NEK11, PPWD1, NDUFS8, OVGP1, ANXA1, LIPC, THRA, PIP4K2C, NBN, HSD17B1, VASH1, COPA, CTSB, PLAA, SLPI, IL4, CXCL8, ABCG2, CNPY4, XRCC5, MT2A, TGM1, SMAD4, LTBR, MGA, CD93, EPDR1, PAX8, GALC, PIKFYVE, NOTCH4, SELL, IPO9, RYR1, DCBLD1, CD63, CDC42BPA, ENDOU, CSNK1D, SLC1A5, PRRC2A, IRF3, UBE2D1, TUBB2B, IKBKE, MYO3B, SCAP, EPHX2, MAST2, PSMB11, SIK1, TFRC, CD33, KIR3DL2, C1QA, FAM177A1, PRR4, GSTZ1, LILRA5, TNFRSF8, EEF1A1, GUSB, ACADM, YWHAG, AKR1C2, SLC22A31, HYAL3, DNAJB1, CAMK1, MERTK, CHUK, H3-3B, CX3CR1, SLC29A1, ARID5B, CD37, WRN, SERPINA1, MC1R, ZNF565, MTHFR, DGAT1, PLXNB1, PRMT7, STYK1, OASL, CELA1, ARG1, FKRP, CXCL10, BCAT2, PPP5C, CA13, CD101, FAM3B, AHRR, STX4, SRP19, TNXB, CBR1, SCN4A, KHK, DPEP3, GSTT1, P2RX4, PRSS36, COL18A1, IL1R2, EIF2AK4, LILRB4, MAPKAPK3, S100A13, DGAT2, KCNA3, SLC6A13, ADAMDEC1, TEK, TUBB2A, LIPN, GPX7, PDHB, ECE1, ADAMTS4, SLC25A1, LGALS2, PGF, DSP, SCP2, BLK, IL12RB2, HPD, ITGAD, IL40, NRBP1, MKNK1, SIGLEC6, PLA2G4B, CDA, CD14, NDUFA2, HSF1, THBS1, FCGRT, IL18R1, MAP3K6, PLIN3, MAN2C1, CPD, MTRF1L, POU5F1, EFTUD2, SLC5A6, EREG, CDK19, BRPF1, GZMH, MARK4, IL27, HSPA4, CPT1B, CASP1, PRKD2, CBR3, HSD3B7, CYB5R1, RIPK3, DDO, P2RY12, VAMP8, NOS3, TSSK6, IGFBP7, NDUFS5, NUP62, DNASE1L3, KBTBD2, XCL2, HTR6, KLC1, AIP, FCRL3, FCRL6, KSR1, PLTP, C4BPA, HK1, SCN2B, APOM, CD300LB, TEX101, PTGER2, MDM2, PEMT, CCR5, MYLK4, PIK3R3, MSH5, STK4, RNASET2, CD300LF, RPL13, IKBKB, IGSF8, PSMD3, CD302, GSTO1, ADAM28, PAPLN, TMED1, PINK1, UGDH, PSMC6, CD300A, ACY3, MLC1, PYGB, GZMB, P2RX1, ITGA2, ENTPD2, NDUFAF3, NFKBIA, RAC1, TNFRSF14, MAN1B1, IL10RB, GSTM2, PIGM, ARRB2, SNW1, DUT, ITIH4, HRAS, ITPR1, SHMT1, PPARG, F2R, LTA4H, EP300, CD48, GNAS, HEXB, CR1L, XPNPEP1, PSMB1, PRMT5, FCRL1, CACNB3, NDUFS2, LEFTY1, GAPDH, MAPK14, JAML, RNASEL, TNFRSF13C, CDH23, RHD, TRAF1, TSPO, SERPINB2, CD79B, CHI3L1, POLA2, SSR1, ENTPD6, NR2C1, TPP1, F2RL1, TEP1, MT3, SLC40A1, ABHD12, CYP27A1, SLC1A7, STAG3, RTKN2, CRISPLD2, KCNK6, PKN1, MLX, SUMO2, CD209, ALOX15, PMS2, SIRPB1, SRD5A3, UCP2, IL17RC, DCPS, RPS6KB2, SLC16A3, IGLL5, TOR1A, STK33, NDUFB10, CKM, TNFSF13, VMO1, GSR, GFPT1, LAIR2, RNASE1, NUMA1, SIGLEC9, TMEM97, FCAR, ERCC3, HSPG2, LRRC4B, CYP11A1, PIM3, PI16, CLCN6, DHRS4L2, BPHL, PI3, MUC1, VKORC1L1, CCL4, KLHL6, MAP3K11, FPR1, CD1E, FN1, BAG6, HLA-E, ATP1B1, TPSD1, FCER1G, COQ2, NLRP1, DHRS4, TESK2, CBL, TYK2, LTB4R, GZMK, SLAMF8, BTN3A2, LST1, ITPA, PDF, NEK9, MAP4K1, TGFBR3, MCOLN3, TAPBP, CAPN1, TUBD1, TNNT3, CELSR2, SCNN1A, NUP107, APRT, CD300C, SNRK, TRPV6, PIGT, CHRNE, LGALS9, FANCA, GZMA, ENPP1, ORM1, TPSB2, CD68, PDE4A, SLC22A16, CEL, COQ8A, CD177, MGST3, CATSPER1, IL11RA, KLHL36, NPTXR, TPMT, FES, CCR3, INSL3, TNNC2, SIGMAR1, EGFL8, DCAF4, GALT, CFD, AGER, IFNAR1, CD1B, RHCE, MCL1, COL11A2, LCN2, MFNG, SENP3, SLC18A1, DDX5, PLBD1, CDK10, ALDH1A1, CMKLR1, APEH, TNFRSF10B, ADGRG3, BCAM, PRIM1, PICK1, IGFBP6, BIRC5, MYBPC3, ITGB7, SLC12A1, RIOK2, NCF2, EIF4G1, CSK, NUAK2, METAP2, ADAMTS6, USP47, SETD4, ELP5, IL1RN, PCYOX1, CD55, HSD17B11, FTO, NDUFA3, ZP3, ARID1A
